Source: Rummagene, which extracts columns of genes from supplementary tables. Genes are given as human symbols even where the study used another organism, and not in the table's order.

Genes (20): ANOS1, DMTN, UNC79, SPEG, FKBP4, ANKRD60, JMJD1C, IGHMBP2, SERPINB10, HSPE1, ESRP2, ARHGEF17, PCDH11X, BSX, NLGN4X, SPMIP8, IFITM3, PTGR3, DEPDC1, OLFML2A
Column: 13148_2020_Article_852.nxml--Gene_name
Caption: as estimated by Gervin et al. [22], and 33 significant associations were identified (Table **4**)  Delivery CRP and newborn DNA methylation in EAGeRECEL1P2SPEGARHGEF17HSPB6; PROSER3OLFML2AIFITM3HSPE1ESRP2NLGN4XDIRC3MAEL; ILDR2LINC02056IGHMBP2USP2-AS1TEPPPCDH11XBSXDMTNZADH2ANOS1DEPDC1TRIM6; TRIM6-TRIM34UNC79SERPINB10ANKRD60JMJD1CLOC101928404; RGS5FKBP4FLJ37453

Paper: PMC7193358
